Paper: PMC7144520
Gene lists read by software from the paper's tables and supplementary files (Rummagene). Names were converted to human gene symbols, whatever the organism studied; row order is not kept.

Column: JEM_20190476_TableS7.xlsx-Sheet1-Unnamed_1
Caption: signature in ppTh17s and an enriched effector signature in cdTh17s (Fig. 2 H and **Table S7**)  is a list of differentially expressed genes in ppTh17 and cdTh17 cells that are enriched in memory or effector T cell signatures, determined by GSEA  Click here for additional data file
Genes (63): ABCA2, ABCC5, ABHD14A, ACP5, ADAM22, ADCY7, ADGRG3, ARL4C, ASH1L, BCL2L11, CANT1, CD7, CD96, CHCHD7, CRLF3, CST7, DBNDD2, DGKA, DUSP12, EOMES, EPS15L1, EVL, EZH1, GALNT11, GMIP, GTF2I, IL7R, ITM2C, ITPR2, KLF2, LYSMD1, LYSMD2, MBP, MCOLN2, MECP2, MFNG, MLYCD, NECAP1, NOTCH4, PAQR7, PDK1, PHLDB1, PPOX, PRKACB, PSME2, PURA, RABAC1, RASSF5, RERE, RFLNB, SEMA4B, SESN1, SIT1, SLC26A2, SNRK, STAT4, TK2, TMC6, TRAF1, TRAF5, WDR13, XPC, YPEL3

Column: JEM_20190476_TableS7.xlsx-Sheet1-Unnamed_7
Genes (102): ANLN, ANXA4, ASF1B, ASPM, ATP5IF1, ATP6V1A, AURKA, AURKB, BIRC5, BRCA1, BUB1, CAPG, CCNA2, CCNB2, CCNF, CDC20, CDC25C, CDC6, CDCA3, CDCA8, CDKN3, CENPA, CHAF1A, CHEK1, CKAP5, CKS1B, CKS2, DCK, DHFR, DTL, E2F8, ECT2, EZH2, FDFT1, GABARAPL1, GALNT3, GMNN, H2AX, H2AZ1, HMGB3, IDI1, INCENP, IQGAP3, IRF4, IRF8, KIF11, KIF20A, KIF22, KIF23, KIF2C, KPNA2, LIG1, LMNB1, MAD2L1, MAPK6, MCM10, MKI67, NCAPH, NEK2, NR4A1, NRP1, NUDT4, NUP62, NUSAP1, PDCD1, PDK3, PERP, PLK4, POLA1, POLE2, PRC1, PRDX4, PRIM1, RAD51, RAD51AP1, RAN, RFC5, RNASEH2B, RRM1, RRM2, SMARCC1, SMC2, SNX3, SQLE, STMN1, STT3B, SUZ12, SYCE2, TACC3, TCF19, TIPIN, TK1, TMEM14C, TMEM97, TMPO, TOP2A, TTK, UBE2N, UBE2T, UCHL5, WEE1, XBP1
